Paper: PMC11211454 (part 2 of 2)
Source: Rummagene, which extracts columns of genes from supplementary tables. Genes are given as human symbols even where the study used another organism, and not in the table's order.

Column: 41598_2024_65667_MOESM7_ESM.xlsx-HFpEF_vs_Stage_A_Healthy_women-Table_S4
Genes (15): ACVRL1 ANTXR2 B4GALT2 C11orf87 CCDC126 CNTN1 GDF2 GM2A HHIP KITLG MATN2 MXRA8 NELL2 NPPB SET

Column: 41598_2024_65667_MOESM7_ESM.xlsx-iHFrEF_vs_HFpEF_women-Table_S4
Genes (313): ACAN ADAM12 ADAMTSL1 ADGRF1 ADPRH AFM AGER AGRP AGT AIF1L AMBP ANG ANGPT2 APLN APOC1 APOC3 APOF APOL1 ART3 ATF6 B4GALT1 BLVRB BPGM BTN3A3 C1QBP C3 C4BPA CA1 CA3 CAPG CBR1 CCDC80 CCK CCL15 CCL16 CCL23 CCL5 CD46 CD59 CD74 CD8A CDNF CFD CHGB CHKB CHRDL1 CHST15 CLIC2 CLPS CNRIP1 COL15A1 COL18A1 COL28A1 COTL1 CPLX2 CRABP2 CREG1 CRISP2 CST2 CST3 CST4 CST5 CTHRC1 CTSA CTSS CXADR DCLK1 DEFA5 DEFB4A DKK3 DLL3 DNAJB12 DPEP1 DPT DSC2 EFEMP1 EFNA2 EFNA4 EFNA5 EGFR ENTPD5 EPDR1 EPHA1 EPHA2 EPHB4 ETS2 F10 F2 F7 F9 FABP1 FABP3 FAM162A FAM177A1 FAM3B FAM3D FAS FCN1 FGA FGFBP1 FGFR1 FGG FHL1 FKBP6 FLRT2 FMOD FSTL3 GAA GALNT16 GAS1 GDF15 GGPS1 GLIPR2 GM2A GP5 GPNMB GPX1 GRB14 GREM2 GUSB HAAO HAVCR2 HMBS HSPA1B HSPA6 HSPB6 HTN3 ICAM2 ICAM3 IFNB1 IGF2R IGFBP6 IGFBP7 IL15RA IL18BP IL18RAP IL36R INHBB ISLR2 ITLN1 KERA KIR3DL1 KITLG KLK10 KLK11 KLK13 KLK14 KLK8 LAMC2 LCN2 LCT LEFTY2 LGALS3 LMAN2 LRP10 LRP11 LRRTM2 LSAMP LTBP4 LYZ MAD1L1 MATN2 MATN3 MFAP2 MGAT2 MIA MLF1 MMP10 MMP12 MMP7 MSMB MSMP MSR1 MSRB2 MXRA7 MYOC NAB1 NAMPT NBL1 NDNF NECTIN3 NELL1 NELL2 NPDC1 NPPB NPTXR NRAS NRXN3 NT5C3A NT5E P4HA2 PACSIN3 PAPOLG PAPSS1 PCDHA4 PCOLCE PCSK1 PDCD1LG2 PDYN PENK PHEX PHPT1 PI3 PIANP PKN1 PLAT PLBD2 PLOD3 PNPLA2 POSTN PPIC PPP1R1A PRCP PRDX1 PRDX5 PROC PROS1 PRSS1 PRSS2 PRSS22 PRSS3 PRSS8 PTN PTPN4 PXDN PYY RAG1 RARRES2 RBL1 RBP4 RBP5 REG1A REG1B REG3A REG4 RETN RFESD RGMB RIDA RNASE1 RNASE4 RNASE6 ROR1 ROR2 RRM1 RTN4R S100A16 S100A9 SCARF2 SCG3 SDCBP SECTM1 SELENOM SEMA6A SERPINA10 SERPINB13 SERPINB8 SERPINE2 SERPING1 SEZ6L SFN SFRP1 SFTPD SIRT3 SLITRK1 SLITRK4 SLITRK6 SLPI SMOC1 SMOC2 SMPDL3A SMS SOD2 SPARC SPINK7 SPON1 SPON2 SPP1 SRL SSR1 STC1 SUMF2 TAGLN TCN1 TGM2 THG1L TMED10 TMEM132B TMEM132D TNFRSF19 TNFRSF1A TNFRSF21 TOM1L1 TPSAB1 TPSB2 TPST1 TRA2B TREM1 TREM2 TWSG1 UGT1A8 UNC5B UNC5C UNC5D VAMP3 VEGFD VIT VWC2 WFDC1 WFDC2 XXYLT1 ZNF526 ZNF774

Column: 41598_2024_65667_MOESM7_ESM.xlsx-iHFrEF_vs_Stage_A_Healthy_women-Table_S4
Genes (1290): A2M AARS1 AASDHPPT ABHD10 ABHD12 ACADM ACADVL ACAN ACAP2 ACBD6 ACLY ACOT13 ACOT8 ACP5 ACSF2 ACTN1 ACVRL1 ADA2 ADAM12 ADAMTS13 ADAMTSL2 ADGRF1 ADGRG1 ADH5 ADH6 ADIPOQ ADPGK ADPRH ADSS1 AFM AGA AGAP2 AGER AGFG1 AGO1 AGRP AGT AHCYL1 AHSA1 AIDA AIF1L AIFM1 AIP AK2 AKR7A2 AKT1 AKT2 AKT3 ALDH1A3 ALDH6A1 ALDOA ALKBH3 ALPI ALPP AMBP AMPD2 ANG ANGPT1 ANGPT2 ANGPT4 ANKRD1 ANTXR1 ANTXR2 ANXA11 ANXA4 ANXA6 ANXA7 AP1G2 AP1S2 AP2A2 APCS APLN APOA5 APOB APOBEC3G APOC1 APOC3 APOF APOL1 APOM APP APRT ARF4 ARFGAP1 ARFIP1 ARG2 ARHGAP36 ARHGAP45 ARHGAP5 ARHGDIA ARHGDIB ARHGEF1 ARHGEF10 ARL1 ARL11 ARL3 ARL4D ARL6 ARL6IP5 ARL8B ARPP19 ARRB1 ARSK ART4 ASAH1 ASB9 ASF1A ASGR1 ASIC4 ASMTL ASPH ASPN ATF6 ATG5 ATOX1 AZGP1 B3GALT1 B3GLCT B3GNT2 B4GALT1 B4GALT2 B4GALT6 B4GALT7 BAG2 BAGE3 BAMBI BCAT2 BCL2A1 BDNF BIRC3 BLVRA BLVRB BMX BOLA3 BPGM BPHL BPI BPIFA2 BPNT1 BRAF BRD2 BTC BTK BTN3A3 BTNL9 C11orf68 C1GALT1C1 C1QBP C1QL4 C1QTNF1 C1QTNF3 C1orf56 C3 C4BPA C5orf46 C8G C9 CA1 CA13 CA3 CA6 CAB39 CACNA2D3 CACNB4 CAMK1 CAMK2A CAMK2B CAMK2D CAPG CAPN1 CAPN3 CAPNS1 CARD18 CASP10 CASP3 CASQ1 CAST CBL CBLN1 CBR1 CCDC126 CCDC134 CCDC80 CCK CCL11 CCL14 CCL15 CCL16 CCL18 CCL21 CCL22 CCL23 CCL27 CCL5 CCL7 CCM2 CCN4 CCN5 CD109 CD2 CD209 CD46 CD47 CD59 CD68 CD74 CD8A CD93 CDC34 CDC42BPB CDCP1 CDH3 CDH7 CDK16 CDK8 CDKN2D CDNF CDSN CEL CELA1 CETN2 CETN3 CFD CFHR1 CGREF1 CHGA CHGB CHI3L1 CHKB CHMP2A CHMP2B CHRDL1 CHST15 CILP2 CINP CIRBP CLEC1B CLEC3B CLIC1 CLIC2 CLIC4 CLIC5 CLINT1 CLMP CLSTN3 CMPK1 CNDP1 CNN2 CNOT1 CNOT9 CNPY3 CNPY4 CNRIP1 CNTN1 CNTN4 CNTN5 COCH COL15A1 COL18A1 COL23A1 COL28A1 COLGALT1 COMMD7 COMMD9 COMT COPS2 COTL1 COXFA4L3 CPLX2 CPNE1 CPVL CPXM1 CRABP2 CRAT CREB3L4 CREG1 CRHBP CRIP2 CRISP2 CRISPLD2 CRKL CRLF1 CROT CRTAC1 CRYZ CS CSH1 CSK CSMD1 CSNK1G2 CSNK2A1 CSNK2A2 CSRP1 CST2 CST3 CST4 CST5 CST8 CSTL1 CTF1 CTHRC1 CTNNB1 CTRB2 CTRC CTSA CTSF CTSS CTSV CUL3 CUL4B CXADR CXCL13 CXCL16 CXCL5 CXCL6 CYTH4 DAPK1 DAPK2 DAPP1 DARS1 DCAF5 DCK DCLK1 DCTD DCUN1D3 DCXR DDR2 DDX19A DDX6 DEAF1 DECR1 DEFA5 DEFB4A DERL1 DIPK1C DKK1 DKK2 DKK3 DKK4 DLG2 DLK2 DLL3 DLL4 DLX4 DNAJB1 DNAJB11 DNAJB12 DNAJB9 DNAJC10 DNAJC16 DNAJC19 DNM2 DPEP1 DPEP2 DPP7 DPT DPYSL3 DRG1 DSC2 DSTN DTD1 DTX1 DTX3L DTYMK DUSP3 DUT DYNLL2 DYNLRB1 EBI3 ECHS1 ECI1 EDAR EDC4 EDN2 EEA1 EEF1D EFEMP1 EFHD1 EFNA2 EFNA4 EFNA5 EFNB2 EGFR EHBP1 EHD4 EHMT2 EIF1AY EIF2B1 EIF2S1 EIF3J EIF4B EIF4E EIF4G2 EIF4H EIF5A EIF5A2 ELAVL1 ELF5 ELK3 ENAH ENPP5 ENPP6 ENTPD5 EPDR1 EPHA1 EPHA2 EPHB2 EPHB4 EPO EPS15L1 ERBB3 ERH ERP29 ETS2 EWSR1 EZR F10 F2 F3 F7 F8 F9 FABP1 FABP2 FABP3 FADD FAF2 FAHD1 FAM162A FAM171A2 FAM177A1 FAM20B FAM3B FAP FAS FASN FAXDC2 FBLN5 FCAMR FCER2 FCN1 FCN3 FDCSP FEV FGA FGB FGF20 FGF8 FGFBP1 FGFR4 FGG FHIT FHL1 FIBP FKBP2 FKBP3 FKBP6 FLII FLRT2 FLT4 FOLR2 FSTL3 FUT5 G3BP1 G3BP2 G6PD GAA GABARAP GABARAPL1 GABARAPL2 GALNT1 GALNT11 GALNT16 GAP43 GAPDH GAS1 GCA GCDH GDA GDF11 GDF15 GDF2 GDI2 GGA1 GGA3 GGPS1 GH2 GHR GKN2 GLCE GLIPR2 GLRX2 GM2A GMEB2 GMPR2 GNPNAT1 GNPTG GOLGA7 GOT1 GP5 GP6 GPC3 GPC5 GPCPD1 GPI GPN1 GPNMB GPR68 GPX1 GRAP GRB14 GRB2 GREM2 GRID1 GRID2 GRK2 GSK3A GSN GSR GSS GSTK1 GUCA2B GXYLT1 HAAO HADH HARS1 HAVCR1 HAVCR2 HBEGF HDAC8 HDHD2 HDHD3 HEMK2 HERC5 HEXIM1 HEXIM2 HGS HHIP HHLA2 HINT2 HMBS HMGCS1 HMOX1 HNF4A HNRNPDL HNRNPF HOMER2 HP HPGDS HPRT1 HRAS HS3ST3A1 HS3ST5 HS6ST3 HSD17B10 HSD17B7 HSP90AA1 HSP90AB1 HSP90B1 HSPA1B HSPA8 HSPB1 HSPB6 HSPE1 HSPG2 HTN3 HTR6 HTRA1 IBSP ICAM2 ICAM3 IFNA14 IFNB1 IGDCC3 IGDCC4 IGF2R IGFALS IGFBP3 IGFBP4 IGFBP6 IGFBP7 IGFLR1 IHH IL15RA IL16 IL18BP IL18RAP IL1R2 IL1RN IL20 IL24 IL36B IL36R ILF3 ILK INHBA INHBB INS INSL5 IRAK4 IRF3 ISOC1 IST1 ITGA1 ITIH3 ITLN1 ITPKA ITSN1 IVD JAK2 JAM2 JMJD6 JTB KARS1 KCNAB2 KDR KERA KIAA0040 KIAA0319L KIF3A KIFBP KIR2DL3 KIR2DS2 KIR3DL1 KIT KL KLK10 KLK11 KLK13 KLK14 KLK8 KLKB1 KLRC3 KPNA4 KPNA6 KPNB1 KRT1 KRT20 KYAT3 LAIR2 LAMC2 LAP3 LCAT LCMT1 LCN2 LCP1 LCT LDHA LDLRAP1 LEFTY2 LGALS3 LGALS4 LGALSL LILRA4 LMAN2 LONP1 LOXL3 LRP10 LRP11 LRRK2 LRRTM2 LSM1 LST1 LTA4H LTB4R LTBP4 LYN LYZ MAD1L1 MADCAM1 MAMDC2 MAN1A2 MANF MANSC1 MAP1LC3B MAP2K6 MAP3K7 MAPK10 MAPK12 MAPK14 MAPK3 MAPK8 MAPKAPK2 MAPKAPK3 MAPRE1 MAPRE2 MAPT MAT2B MATN2 MATN3 MAX MB MCF2L MDGA2 MDH1 MDH2 MESD MET METAP1 MFAP2 MFAP3L MFAP4 MFGE8 MFRP MGA MGAT2 MIA MLEC MLF1 MMAB MMEL1 MMP12 MMP7 MMP9 MOB1A MOB1B MRE11 MRPL2 MRPL52 MRRF MSMB MSMP MSN MSR1 MSRB2 MSRB3 MTAP MTHFS MTIF3 MTRF1L MXRA7 MXRA8 MYCBP MYL12B MYL7 MYOC MYZAP NAA10 NAAA NAB1 NACA NAE1 NAGPA NAMPT NAP1L1 NAP1L2 NAP1L4 NAPA NAPG NAT14 NAXE NBL1 NBR1 NCAM1 NCK1 NCK2 NDC80 NDE1 NDNF NDST1 NDUFB11 NECTIN3 NEK7 NELL1 NEO1 NFASC NFU1 NGRN NHEJ1 NIP7 NIT2 NME1 NME2 NMI NMRAL1 NMT1 NOG NOTCH1 NOTCH3 NOTUM NPDC1 NPFF NPLOC4 NPPA NPPB NPS NPTX2 NPTXR NR1H2 NRAS NRBP1 NRGN NRP1 NSF NSFL1C NT5C2 NT5C3A NT5E NTRK2 NTRK3 NUDCD3 NUDT12 NUDT16L1 NUDT3 NXF1 OAF OBP2B OCRL OIT3 OLA1 OLFML3 OPHN1 OPRPN ORC6 OTUB2 OVCA2 OXT P2RX6 P3H1 P4HA2 PA2G4 PABPC4 PACSIN3 PAK4 PAK5 PAK6 PANK3 PAPOLG PAPSS1 PARK7 PAWR PAX4 PAXIP1 PCBP1 PCDH10 PCDH8 PCDHA4 PCDHGA10 PCMT1 PCNP PCOLCE PCSK1 PCYOX1 PDCD1LG2 PDCD6 PDCD6IP PDE11A PDE3A PDE5A PDE9A PDGFA PDGFD PDHX PDIA3 PDIA5 PDIA6 PDLIM1 PDLIM4 PDPK1 PDRG1 PDYN PEAR1 PENK PET117 PF4 PF4V1 PGAM1 PGAM2 PGD PGLS PGLYRP1 PHGDH PHPT1 PI3 PIANP PIGR PIN1 PIN4 PIP4K2A PKM PKN1 PKP2 PLA2G12B PLA2G7 PLAT PLAUR PLBD2 PLCB1 PLCG2 PLEK PLEKHA1 PLOD3 PLXDC2 PMEPA1 PMVK PNLIPRP1 PNP PNPLA2 PODXL2 POGLUT1 POGLUT3 POLR2K POSTN PPA1 PPA2 PPBP PPCS PPFIA1 PPIA PPIC PPIF PPIH PPIL1 PPP1CC PPP1R1A PPP1R2 PPP2R5A PPP3CA PPP3R1 PPP4R3A PRCP PRDM4 PRDX1 PRDX3 PRDX5 PRDX6 PRKAA1 PRKAA2 PRKCA PRKCB PRKCG PRKCQ PRKG1 PROC PROK2 PROS1 PRSS1 PRSS2 PRSS22 PRSS3 PRSS8 PSMA5 PSMB1 PSMD10 PSMD11 PSME1 PTGR3 PTK2B PTK6 PTK7 PTN PTP4A2 PTP4A3 PTPN4 PTPN6 PTPRJ PTPRU PUF60 PXDN PYGL PYY QDPR QSOX2 RAB11A RAB13 RAB1A RAB1B RAB21 RAB27B RAB32 RAB3D RAB4A RAB5C RAB6B RAC1 RAC2 RAC3 RACGAP1 RAD1 RAD23B RAF1 RAG1 RALA RAN RAP1GDS1 RARRES2 RBL1 RBL2 RBM17 RBP4 RBP5 RBP7 RDX REG1A REG1B REG3A REG3G REG4 RETN RFESD RGMB RGS10 RGS18 RHOA RHOB RHOC RHOG RIDA RLN3 RNASE1 RNASE4 RNASE6 RNASET2 RNF122 RNF41 RNF8 ROR1 ROR2 RPE RPL30 RPS6KA1 RPS6KA3 RPS6KB1 RPSA RRM1 RRM2B RSPO1 RTN4IP1 RTN4R S100A12 S100A16 S100A4 S100A5 S100A9 SAA1 SAA2 SAR1A SARS2 SBDS SCARF2 SCG3 SCGB1D2 SCGB2A1 SCO1 SCP2D1 SDCBP SECTM1 SELENOH SELENOM SELL SELP SEMA3G SEMA6A SEMA6B SEPHS1 SERPINA10 SERPINB13 SERPINB8 SERPIND1 SERPINE2 SERPINF1 SERPING1 SET SEZ6L SF3B4 SFN SFRP1 SFTPD SGK3 SGTA SH2D3C SH3BGRL2 SH3BGRL3 SH3GL3 SHH SIGLEC11 SIGLEC14 SIGLEC5 SIRPG SIRT2 SIRT3 SKIL SKP1 SLAMF1 SLAMF8 SLC30A5 SLC5A5 SLC5A8 SLIT3 SLITRK1 SLPI SMAD1 SMAD3 SMAP1 SMOC1 SMOC2 SMPDL3A SMS SNAP29 SNRPD3 SNTA1 SNTB1 SNUPN SNX17 SNX4 SNX5 SOD2 SOX2 SPA17 SPARC SPART SPG21 SPHK1 SPINK1 SPINK14 SPINK4 SPINK7 SPOCK1 SPON1 SPON2 SPTLC1 SRA1 SRC SRGN SRL SRSF7 SSR1 ST3GAL6 ST6GALNAC6 ST8SIA6 STAMBP STAT3 STC1 STIM1 STIP1 STOML1 STUB1 STX18 SUGT1 SULT1A3 SUMF2 SUMO3 SUN5 SURF1 SV2A SVEP1 SYF2 SYNE2 SYT17 SYT4 SYTL4 TACO1 TAGLN TAGLN2 TANK TARS1 TBCB TBL2 TCEA1 TCEA2 TCN1 TFAM TFF2 TFF3 TFPI TFRC TGM2 THBS1 THG1L THRA TIAL1 TIMM8A TIMP3 TIRAP TKT TLN2 TMED10 TMEFF1 TMEM119 TMEM132B TMEM132D TMEM38B TMOD2 TMOD3 TMPO TNFAIP8 TNFRSF11B TNFRSF13C TNFRSF19 TNFRSF1A TNFRSF1B TNFRSF21 TNFSF12 TNFSF15 TNNI3 TNNT2 TNXB TOLLIP TOM1L1 TOR4A TPI1 TPM1 TPM4 TPMT TPRKB TPSAB1 TPSB2 TPST1 TPT1 TRA2B TRAPPC3 TRDMT1 TREM1 TREM2 TREML1 TRIL TRIM3 TRIP10 TSG101 TST TSTD1 TTC1 TUFT1 TWSG1 TXNDC12 TXNL4B TXNRD1 TYMP UBASH3B UBE2D2 UBE2D4 UBE2G2 UBE2I UBE2K UBE2M UBE2N UBE2V2 UBE3A UBQLN2 UBQLN4 UBXN4 UCHL1 UFD1 UFM1 UGT1A8 UGT2A1 UMOD UNC45A UNC5B UNC5C UNC5D USO1 USP25 USP8 UXS1 VAMP3 VASN VASP VAV1 VCAM1 VEGFB VEGFD VIT VPS26A VSIG2 VTA1 VTI1A VTI1B VWC2 WFDC1 WFDC13 WFDC2 WFDC3 WNT3A WWOX WWP1 XPNPEP1 XXYLT1 YBX1 YWHAB YWHAG YWHAH YWHAQ YWHAZ ZFAND1 ZFYVE27 ZHX3 ZNF774 ZPBP ZYX

Column: 41598_2024_65667_MOESM7_ESM.xlsx-Stage_B_vs_HFpEF_women-Table_S4
Genes (5): ACVRL1 HHIP NPPB SET TFF2

Column: 41598_2024_65667_MOESM7_ESM.xlsx-iHFrEF_vs_HFpEF_men-Table_S4
Genes (756): AARS1 AASDHPPT ABHD10 ABHD12 ABLIM3 ABRAXAS2 ACADM ACADVL ACAP2 ACBD6 ACLY ACOT13 ACSF2 ACTN1 ADGRF1 ADH6 AGAP2 AGER AGFG1 AGO1 AHCYL1 AHSA1 AIP AKR7A2 AKT1 AKT2 AKT3 ALDH1A3 ALDH6A1 ALDOA ALKBH3 AMPD2 ANAPC7 ANGPT1 ANGPT2 ANKRD27 ANXA11 ANXA4 ANXA6 AP1G2 AP2A2 APCS APOBEC3G APOF APP APRT ARF4 ARF5 ARHGAP25 ARHGAP30 ARHGAP45 ARHGAP5 ARHGDIB ARHGEF1 ARHGEF10 ARL1 ARL6IP5 ARL8B ARPP19 ARRB1 ASB9 ASMTL ASRGL1 ATG5 ATP1B2 ATP5MF ATP5PO B3GLCT BCAN BCAT2 BDNF BDP1 BET1L BLVRB BOLA1 BOLA3 BPGM BPHL BPNT1 BRAF BRICD5 BTK C11orf68 C17orf78 C1QTNF3 C1orf226 C2orf66 C3 C4BPA C5orf46 CA1 CA5B CAB39 CACNB4 CADM2 CAMK2B CAMK2D CAPG CAPN1 CASQ1 CBL CBR1 CCDC134 CCDC50 CCL5 CCM2 CD209 CD59 CD68 CD74 CDH3 CDH7 CDK16 CDK8 CDKN2D CDSN CEACAM8 CEL CELA1 CERS5 CERT1 CETN2 CFD CHKB CHMP2A CHMP2B CHRDL1 CIRBP CKS1B CLEC1B CLEC3B CLIC1 CLIC2 CLIC4 CLINT1 CLPS CLPSL2 CMPK1 CNN2 CNOT1 CNOT9 CNPY4 CNRIP1 COCH COL18A1 COL23A1 COL28A1 COL6A2 COLGALT1 COMMD7 COMMD9 COMT COPS2 COTL1 COX5A COXFA4L3 CPLX2 CPXM1 CRAT CRIM1 CRKL CRLF1 CS CSAG1 CSH1 CSNK1G2 CSRP1 CST3 CSTL1 CTF1 CTNNB1 CTRC CTSA CTSS CXADR DAPK1 DAPK2 DAPP1 DARS1 DCK DCTD DDOST DDX19A DDX19B DDX6 DEAF1 DECR1 DERL1 DHRS9 DKK1 DKK2 DKK3 DLG2 DLG4 DLL3 DLL4 DLX3 DLX4 DNAJB1 DNAJB11 DNAJB12 DNAJB14 DNAJC10 DNAJC16 DNAJC30 DNM2 DRG1 DTD1 DTD2 DTX3L DUSP3 DUT DVL2 DYNLL2 DYNLRB1 ECHS1 ECI1 ECI2 EEF1D EFNA2 EFNA4 EFNA5 EHD4 EIF3G EIF3J EIF4E EIF4H EIF5A EIF5A2 ELAVL1 ENAH ERN1 ERP29 ETS2 EZR F10 F2 F7 F8 F9 FABP3 FADD FAF2 FAM162A FAM177A1 FAP FBP2 FCN3 FEV FGA FGF4 FGFBP1 FGG FHIT FIBP FKBP2 FKBP3 FLII FLNA FLRT3 FLT3 FMOD FMR1 FOLR3 FSTL3 FYN G3BP1 G3BP2 G6PD GABARAPL2 GAP43 GAPDH GAS1 GCDH GDF11 GDF15 GGA1 GGA3 GLA GLP1R GM2A GNPDA1 GNPNAT1 GOT1 GP5 GP6 GPI GPX1 GRAP GRB10 GRB2 GRK2 GSK3A GSTK1 GUSB HADH HARS1 HBEGF HDAC8 HDGFL1 HDHD3 HEXIM2 HGS HINT2 HMBS HNRNPDL HOMER1 HOMER2 HPCAL1 HRAS HS3ST5 HSD17B10 HSP90AA1 HSP90AB1 HSPB1 IDH3G IFNB1 IGFBP1 IGFLR1 IGSF3 IGSF8 IL13 IL20 IL24 IRF3 ISOC1 IST1 ITIH5 ITLN1 ITPKA ITSN1 IVD JMJD6 JPH4 JPT1 JUN KARS1 KCNAB2 KIAA0040 KIAA2013 KIFBP KIRREL2 KLK10 KLK14 KPNA2 KPNA4 KPNA6 KYNU LCK LCN2 LDHA LDLRAP1 LEFTY2 LGALS3 LGALSL LONP1 LOXL3 LRP10 LRRC59 LTB4R LTBP4 LY9 LYN LYZ LZIC MADCAM1 MANF MAP1LC3B MAP2K1 MAP2K2 MAP2K6 MAP3K7 MAPK10 MAPK14 MAPKAPK3 MAPRE1 MAPRE2 MAX MDH2 MESD METAP1 MFAP3L MFAP4 MFGE8 MGAT1 MGAT2 MGP MINAR1 MLEC MMAB MMP2 MOB1A MOB1B MPL MPO MRE11 MRPL55 MSN MSR1 MTAP MTHFSD MTIF3 MTMR1 MTPAP MTRF1L MUC1 MYCBP MYSM1 NAA10 NAMPT NAP1L1 NAP1L2 NAP1L4 NAPA NAPG NAXE NBL1 NBR1 NCALD NCK2 NCR2 NDUFB11 NEK7 NELL2 NFU1 NHEJ1 NIT2 NME1 NME2 NME4 NMT1 NPDC1 NPLOC4 NPPA NPPB NRAS NRBP1 NRGN NSF NT5C2 NT5C3A NT5E NUDT16L1 NXF1 OAF OAZ1 OPHN1 OSTF1 OVCA2 P4HA2 PABPC4 PACSIN1 PAK4 PANK3 PAPOLG PAPSS1 PBRM1 PCDHAC1 PCNP PCSK1 PDCD6IP PDE11A PDE3A PDE5A PDGFA PDGFD PDHX PDIA3 PDIA6 PDLIM1 PDPK1 PDRG1 PDYN PECR PF4 PGAM1 PGAM2 PGD PGK1 PGLS PGM2 PGRMC2 PHPT1 PI15 PIANP PIGR PIN4 PKLR PKM PKN1 PKP2 PLA2G12B PLAT PLAUR PLCB1 PLD3 PLEK PLXDC2 PLXNA1 PLXNB2 PMVK PNKP PNLIP POFUT1 POGLUT1 POGLUT3 POLR2K POSTN PPA2 PPARA PPBP PPCS PPFIA1 PPIA PPIE PPIF PPP1CC PPP1R2 PPP2R5A PPP3CA PRDM4 PRDX1 PRDX3 PRDX5 PRKAA1 PRKAA2 PRKCA PRKCQ PRKG1 PRKN PROS1 PRSS1 PRSS2 PSMB1 PSMD11 PTEN PTGES2 PTGR3 PTK2B PTN PTP4A2 PTPN4 PTPN6 PXDN PYGL RAB11A RAB14 RAB1A RAB1B RAB21 RAB26 RAB2A RAB32 RAB3D RAB4A RAB5A RAB5C RAB6B RAC1 RAC2 RAC3 RAF1 RALA RAP1GDS1 RBBP6 RBM17 RBP5 RDH16 RDX RFESD RGMA RGS10 RGS18 RGS19 RHOA RHOG RIDA RLN3 RMDN1 RMDN3 RNASE1 RNASE3 RNASE4 ROR2 RPP30 RPS19 RPS6KB1 RPSA RRBP1 RRM1 RRM2B RSPO4 RTN4IP1 S100A5 S100A8 S100A9 SAR1A SARS2 SCG3 SCGB1D2 SDCBP SELENOM SEMA6A SEMA6B SEPHS1 SERF1A SERPINA1 SERPINA10 SERPINA11 SERPINE2 SERPING1 SEZ6L SFTPB SFTPD SGTA SH3BGRL2 SH3BGRL3 SH3GL3 SHC1 SHMT2 SIAE SIRPB1 SKIL SLC30A5 SLC6A14 SLPI SMAD1 SMAD3 SMAP1 SNAP29 SNRPF SNRPG SNTA1 SNTB1 SNUPN SNX17 SNX4 SNX5 SORCS1 SPARC SPHK1 SPON2 SRA1 SRC SRL STAU1 STC1 STIP1 STOML1 STUB1 STX12 STX4 STXBP6 SUGT1 SULF2 SULT1A3 SUMO3 SYNE2 SYT4 SYTL4 TAC1 TACO1 TAF15 TAGLN TANK TARS1 TAX1BP3 TBL2 TBPL1 TCN1 TFAM TFF3 TFPI TGFB1 TGM2 THBS1 TIAL1 TIMM8A TIMP2 TIMP3 TIRAP TKT TLN2 TLR1 TMED10 TMEM106A TMEM119 TMEM132B TMEM132D TMOD1 TMOD2 TMOD3 TNFAIP8 TNFRSF1A TNFSF15 TOLLIP TOR1AIP1 TP53 TPI1 TPRKB TPST2 TPT1 TRA2B TREM1 TREML1 TRIB2 TRIL TRIM3 TRIP10 TSG101 TSTD1 TTC1 TXLNA TXNDC12 TXNIP TXNL4B TYMP UBASH3B UBE3A UBL4A UBQLN2 UBQLN4 UBXN2B UBXN4 UCHL5 UFD1 UGT2A1 UMODL1 UNC45A USO1 USP8 UXS1 VAT1 VAV1 VCL VEGFD VPS26A VTA1 VTI1A VTI1B VWC2 WFDC1 WFDC13 WFDC2 WFDC3 WWOX WWP1 YEATS4 YWHAB YWHAG YWHAQ YWHAZ ZFAND1 ZFYVE27 ZNF175 ZNRF3

Column: 41598_2024_65667_MOESM7_ESM.xlsx-iHFrEF_vs_Stage_A_Healthy_men-Table_S4
Genes (1686): A1BG AARS1 AASDHPPT ABHD10 ABHD12 ABL2 ABLIM3 ABRAXAS2 ACADM ACADSB ACADVL ACAP2 ACBD6 ACLY ACOT13 ACOT8 ACP1 ACP5 ACSF2 ACTN1 ACVR1B ACVRL1 ADA2 ADAM12 ADAMTS13 ADAMTS3 ADAMTSL2 ADGRF1 ADGRG1 ADH5 ADH6 ADM2 ADPGK ADRM1 ADSL AFM AGAP2 AGER AGFG1 AGO1 AGR2 AGRP AGT AHCYL1 AHSA1 AIDA AIF1L AIMP1 AIP AK2 AK4 AKAP7 AKR1A1 AKR1B1 AKR1C3 AKR7A2 AKT1 AKT2 AKT3 ALDH1A3 ALDH5A1 ALDH6A1 ALDOA ALKAL2 ALKBH3 AMBP AMH AMMECR1L AMPD2 ANAPC10 ANG ANGPT1 ANGPT2 ANGPT4 ANP32B ANTXR1 ANTXR2 ANXA11 ANXA4 ANXA6 ANXA7 AP1G2 AP1S2 AP2A2 AP4M1 APCS APEX1 APLN APLP2 APOBEC3G APOC1 APOC3 APOF APOH APOL1 APOM APP APRT ARAF ARF4 ARF5 ARF6 ARFGAP1 ARFIP1 ARFIP2 ARG2 ARHGAP1 ARHGAP25 ARHGAP30 ARHGAP45 ARHGAP5 ARHGDIA ARHGDIB ARHGEF1 ARHGEF10 ARL1 ARL11 ARL3 ARL6 ARL6IP5 ARL8B ARPC3 ARPP19 ARRB1 ART4 ASAH1 ASB9 ASCC1 ASF1A ASGR1 ASMTL ASPH ATAD1 ATF6 ATF6B ATG5 ATP1B1 ATP1B2 ATP2A3 ATP5PO AXIN2 B3GLCT B4GALT2 B4GALT7 BAD BAG1 BAG2 BAGE3 BAMBI BCAM BCAT2 BCHE BCL2 BCL2A1 BDNF BDP1 BET1L BID BIN1 BIRC2 BLVRA BLVRB BMP1 BMPER BNIP3L BOLA3 BPGM BPHL BPI BPNT1 BRAF BRD4 BRDT BRICD5 BRSK2 BSG BTC BTK BTN3A3 C11orf68 C11orf87 C17orf78 C1QBP C1QTNF1 C1QTNF3 C1QTNF5 C1orf198 C1orf226 C1orf56 C2 C3 C4BPA C5orf46 C6orf58 C8G C9 CA1 CA13 CA3 CA5B CA6 CAB39 CABLES2 CACNA2D3 CACNB4 CACYBP CALCB CALCOCO2 CAMK1 CAMK2A CAMK2B CAMK2D CANX CAPG CAPN1 CAPN3 CAPNS1 CAPSL CARD18 CARS1 CASK CASP10 CASP3 CASQ1 CASS4 CAT CBFB CBL CBLN1 CBR1 CBR3 CBX1 CCDC126 CCDC134 CCDC50 CCDC80 CCDC90B CCK CCL11 CCL14 CCL15 CCL16 CCL18 CCL21 CCL22 CCL23 CCL3 CCL5 CCL7 CCM2 CCN1 CCN4 CCN5 CCNA2 CCPG1 CD2 CD209 CD40LG CD47 CD5 CD59 CD5L CD68 CD74 CD8A CD99L2 CDC37 CDC42BPB CDCP1 CDH3 CDH7 CDK16 CDK8 CDKN1A CDKN2D CDNF CDON CDSN CEACAM8 CEL CELA1 CELA2A CENPW CERS5 CERT1 CETN2 CETN3 CFD CFI CGB2 CGREF1 CHCHD10 CHFR CHGA CHGB CHI3L1 CHKB CHL1 CHMP2A CHMP2B CHRDL1 CHST15 CHST9 CILP2 CIRBP CISD2 CKAP2 CKS1B CLCA2 CLEC1B CLEC3B CLIC1 CLIC2 CLIC4 CLINT1 CLMP CLN5 CLPP CLPS CLPSL2 CLSTN2 CLSTN3 CMA1 CMPK1 CNDP2 CNN2 CNOT1 CNOT9 CNP CNPY3 CNPY4 CNRIP1 CNTFR CNTN1 CNTN4 COCH COL13A1 COL15A1 COL18A1 COL23A1 COL28A1 COL6A2 COLEC11 COLGALT1 COMMD7 COMMD9 COMT COPS2 COTL1 COX5A COX6C COXFA4L3 CPLX2 CPN2 CPNE1 CPXM1 CPZ CRABP2 CRAT CREB3L4 CREG1 CRIP2 CRISP2 CRISPLD2 CRK CRKL CROT CRP CRTAC1 CRYBB1 CRYZ CS CSAG1 CSF1R CSH1 CSK CSMD1 CSMD2 CSNK1G2 CSNK2A1 CSNK2A2 CSNK2B CSRP1 CSRP3 CST3 CST8 CSTL1 CTBP1 CTF1 CTHRC1 CTNNB1 CTRB2 CTRC CTSA CTSE CTSF CTSO CTSS CUL3 CXADR CXCL13 CXCL5 CXCL6 CXCL8 CXCL9 CYB561D1 CYRIB CYTH4 DAPK1 DAPK2 DAPP1 DARS1 DCK DCLK1 DCTD DDOST DDR1 DDR2 DDX19A DDX19B DDX6 DEAF1 DECR1 DEF6 DEFA5 DEFB135 DENR DERL1 DHH DHRS9 DHX58 DHX9 DIMT1 DIXDC1 DKK1 DKK2 DKK3 DKK4 DLD DLG2 DLG3 DLG4 DLK1 DLK2 DLL1 DLL3 DLL4 DLX3 DLX4 DNAJA2 DNAJB1 DNAJB11 DNAJB12 DNAJB2 DNAJB6 DNAJB9 DNAJC10 DNAJC16 DNAJC17 DNAJC19 DNAJC30 DNASE1L2 DNM2 DOK1 DOK2 DPEP1 DPEP2 DPP7 DPT DPYSL3 DRG1 DSC1 DSC2 DSTN DTD1 DTD2 DTX1 DTX3L DTYMK DUSP3 DUT DVL2 DYNLL2 DYNLRB1 EBAG9 ECHS1 ECI1 ECI2 EDAR EDC4 EDF1 EDIL3 EEA1 EEF1D EFEMP1 EFHD1 EFNA2 EFNA4 EFNA5 EGFL6 EGFLAM EGFR EHD4 EHMT2 EIF1AY EIF2B1 EIF2S1 EIF3G EIF3J EIF4B EIF4E EIF4G2 EIF4H EIF5A EIF5A2 ELAPOR1 ELAVL1 ELK3 ELL EMC4 ENAH ENO3 ENPP5 ENPP7 ENTPD5 ENTPD6 EPHA1 EPHA2 EPHB4 EPO EPS15L1 ERH ERN1 ERP29 ESM1 ESS2 ETS2 EVL EWSR1 EXOSC1 EXOSC8 EZR F10 F13B F2 F3 F7 F8 F9 FABP1 FABP12 FABP2 FABP3 FADD FAF2 FAHD1 FAM107A FAM162A FAM171A2 FAM177A1 FAM20A FAM20B FAM3B FAM3D FAP FASN FBLN5 FCAMR FCGR2B FCGR3B FCN2 FCN3 FER FEV FGA FGB FGF12 FGF23 FGF4 FGF8 FGFBP1 FGG FH FHIT FHL1 FIBP FIS1 FJX1 FKBP2 FKBP3 FKBP6 FKBP7 FLII FLNA FLRT1 FLRT2 FLT3 FLT4 FMR1 FOXM1 FOXO3 FREY1 FST FSTL3 FTMT FUT5 FYN G3BP1 G3BP2 G6PD GAA GABARAP GABARAPL1 GABARAPL2 GALNT1 GALNT11 GALNT16 GAP43 GAPDH GAS1 GBP1 GCDH GCG GCK GDF11 GDF15 GDI2 GFRA1 GGA1 GGA3 GGPS1 GHR GHRL GIP GKN2 GLCE GLIPR2 GLP1R GLRX2 GLRX3 GM2A GMDS GMEB2 GMPR2 GNAI1 GNPNAT1 GNPTG GOLM1 GOT1 GP1BA GP5 GP6 GPC5 GPC6 GPCPD1 GPI GPN1 GPT GPX1 GRAP GRB10 GRB14 GRB2 GREM2 GRK2 GRPEL1 GSK3A GSN GSR GSS GSTK1 GUCA2B GUK1 GZMA H6PD HAAO HADH HARS1 HAVCR1 HAVCR2 HBEGF HDAC2 HDAC8 HDGFL3 HDHD2 HDHD3 HDLBP HEMK2 HEPHL1 HEXIM1 HEXIM2 HGF HGS HHIP HIKESHI HINT2 HJV HMBS HMGCS1 HMOX1 HMOX2 HNRNPA1 HNRNPC HNRNPDL HNRNPF HNRNPK HOMER1 HOMER2 HPCAL1 HPGDS HPRT1 HRAS HS3ST3A1 HS3ST5 HS6ST3 HSD17B10 HSP90AA1 HSP90AB1 HSP90B1 HSPA13 HSPA1B HSPA8 HSPB1 HSPB6 HSPE1 HTATIP2 HTN3 HTR2A HTRA1 HTRA2 IBSP ICAM2 IDH3G IFNB1 IGBP1 IGDCC4 IGFALS IGFBP3 IGFBP4 IGFBP7 IGFLR1 IHH IL12B IL13 IL15RA IL17F IL17RB IL18BP IL18R1 IL19 IL1R2 IL1RN IL20 IL21 IL23R IL24 IL25 IL2RG IL3 IL33R ILF3 ILK IMPDH2 ING1 INHBA INHBB INPP5E INS IRAG1 IRAK4 IRF3 IRF6 ISOC1 IST1 ITGAL ITIH2 ITIH3 ITIH4 ITIH5 ITLN1 ITPKA ITPRIPL1 ITSN1 IVD JAK2 JAM3 JMJD6 JPH1 JTB JUN KARS1 KAT2B KCNAB2 KCNG4 KDR KERA KIAA0040 KIF3A KIFBP KIR2DL3 KIR2DS2 KIR3DL1 KIT KITLG KL KLC1 KLK10 KLK11 KLK14 KLK15 KLK8 KLKB1 KLRC3 KLRC4 KPNA1 KPNA2 KPNA4 KPNA6 KPNB1 KREMEN1 KRT1 KRT18 KRT20 KYNU L1CAM LAG3 LAMA2 LAMC2 LANCL1 LAP3 LARGE1 LCK LCN2 LDHA LDLRAP1 LEFTY2 LEMD1 LGALS3 LGALS3BP LGALS9 LGALSL LILRB4 LILRB5 LINGO1 LMAN2 LMAN2L LMNB1 LMOD1 LONP1 LOXL3 LRCH4 LRIG3 LRP10 LRP11 LRP1B LRPAP1 LRRC32 LRRC59 LRRK2 LRRTM1 LSM1 LST1 LTA4H LTB4R LTBP4 LTF LY6G6C LY86 LYN LYZ LYZL2 LZIC MACO1 MADCAM1 MAGEA10 MAGOHB MAN1A2 MAN1C1 MANBA MANF MAP1LC3B MAP2K1 MAP2K2 MAP2K6 MAP3K7 MAPK1 MAPK10 MAPK12 MAPK13 MAPK14 MAPK3 MAPK8 MAPK9 MAPKAPK2 MAPKAPK3 MAPRE1 MAPRE2 MARK3 MATN2 MATN3 MAX MDH1 MDH2 MESD MET METAP1 MFAP2 MFAP3L MFAP4 MFGE8 MGAT2 MGP MICU2 MINAR1 MLEC MLF1 MLYCD MMAB MMP12 MMP2 MMP7 MMP9 MOB1A MOB1B MOB4 MORF4L1 MPG MPL MPO MPP7 MPPED2 MRAP2 MRAS MRE11 MRPL2 MRPL21 MRPL52 MRRF MSMP MSN MSR1 MTAP MTHFD1 MTHFD2 MTHFS MTHFSD MTIF3 MTRF1L MXRA7 MXRA8 MYCBP MYG1 MYL12B MYL3 MYL6B MYL7 MYO6 MYOC MYSM1 NAA10 NAB2 NACA NADK NAGPA NAMPT NAP1L1 NAP1L2 NAP1L4 NAPA NAPG NAT1 NAXE NBL1 NBR1 NCALD NCAM1 NCK2 NCR2 NDC80 NDE1 NDRG4 NDST1 NDUFB11 NDUFV2 NECTIN1 NEGR1 NEK7 NELL1 NELL2 NEO1 NFASC NFE2L1 NFKB1 NFU1 NGF NHEJ1 NID2 NIP7 NIT2 NLRP4 NMB NME1 NME2 NME4 NMI NMRAL1 NMT1 NMT2 NNMT NOG NOP16 NOTCH1 NOTUM NPDC1 NPFF NPLOC4 NPPA NPPB NPS NPTXR NR1H2 NRAS NRBP1 NRCAM NRGN NRP1 NRP2 NRXN3 NSF NSFL1C NT5C NT5C2 NT5C3A NT5C3B NT5E NTF3 NTMT1 NTN4 NTNG1 NTRK3 NTS NUDC NUDT1 NUDT16L1 NUDT2 NUDT3 NUDT9 OAF OAZ1 OGN OIT3 OLA1 OLFM1 OLFML3 OOSP2 OPHN1 OTUB2 OVCA2 OXT P3H1 P4HA2 PA2G4 PABPC3 PABPC4 PABPN1 PACSIN1 PAFAH1B2 PAFAH2 PAIP1 PAK4 PAK5 PAK6 PAM PANK3 PAPOLG PAPSS1 PARK7 PARVA PAWR PBRM1 PCBP1 PCDH10 PCDH8 PCDHAC1 PCDHGA10 PCDHGA12 PCNP PCOLCE PCSK1 PCSK1N PCSK9 PDCD6 PDCD6IP PDCL2 PDE11A PDE3A PDE4A PDE5A PDGFA PDGFD PDHX PDIA3 PDIA5 PDIA6 PDK1 PDLIM1 PDLIM4 PDPK1 PDRG1 PDYN PEAR1 PECR PENK PET117 PEX14 PF4 PFKM PGAM1 PGAM2 PGD PGF PGK1 PGLS PGLYRP2 PGM2 PGR PGRMC1 PGRMC2 PHF3 PHGDH PHPT1 PI3 PIANP PIGR PIK3CA PIN1 PIN4 PIP4K2A PIP4K2B PKLR PKM PKN1 PKP2 PLA2G12B PLA2G2A PLA2G2C PLA2G7 PLAT PLAUR PLBD1 PLBD2 PLCB1 PLCG2 PLD3 PLEK PLEKHA1 PLEKHA7 PLXDC1 PLXDC2 PLXNA1 PMVK PNKP PNP PNPLA2 PNPO POFUT1 POGLUT1 POGLUT3 POLE3 POLR2K POMGNT2 POSTN PPA1 PPA2 PPARA PPARGC1A PPBP PPCS PPFIA1 PPIA PPIC PPIE PPIF PPIH PPIL1 PPM1L PPP1CC PPP1R1A PPP1R2 PPP2R5A PPP3CA PPP3R1 PPP4R3A PPT1 PPY PRCP PRDM4 PRDX1 PRDX3 PRDX5 PRDX6 PRKAA1 PRKAA2 PRKACA PRKCA PRKCB PRKCQ PRKG1 PRKN PRL PRMT3 PRNP PROK2 PROS1 PRPSAP2 PRR16 PRSS1 PRSS2 PRSS22 PRSS3 PRSS8 PSMA5 PSMA6 PSMB1 PSMD10 PSMD11 PSME1 PTEN PTGES2 PTGFRN PTGR2 PTGR3 PTK2B PTK7 PTN PTP4A2 PTP4A3 PTPN1 PTPN4 PTPN6 PTPRJ PTPRS PTPRU PTX3 PUF60 PURA PURB PUS1 PVRIG PXDN PYGL PYY PZP QDPR QPCTL RAB11A RAB13 RAB14 RAB1A RAB1B RAB21 RAB22A RAB2A RAB32 RAB35 RAB3D RAB4A RAB5A RAB5B RAB5C RAB6B RAC1 RAC2 RAC3 RACGAP1 RAD1 RAD23B RAD51D RAF1 RALA RAN RAP1GDS1 RARRES1 RARRES2 RBBP5 RBBP6 RBBP9 RBFOX2 RBL2 RBM17 RBM3 RBP4 RBP5 RBP7 RDH16 RDX REG1A REG1B REG3A REG3G REG4 RETN REXO2 RFESD RGMA RGS10 RGS18 RHOA RHOC RHOG RIDA RLN3 RMDN1 RNASE1 RNASE3 RNASE4 RNASE6 RNASET2 RND1 RNF122 RNF34 RNF8 ROBO1 ROBO2 ROCK2 ROR2 RPE RPS19 RPS4X RPS5 RPS6KA1 RPS6KA3 RPS6KB1 RPSA RRAS RRBP1 RRM1 RRM2B RSPO1 RSPO4 RTN4IP1 RTN4R RUFY1 S100A11 S100A12 S100A16 S100A4 S100A5 S100A8 S100A9 SAA1 SAR1A SARS2 SATB1 SBDS SCARB2 SCARF1 SCARF2 SCG3 SCGB1D2 SCGB2A1 SCGN SCO1 SCP2D1 SDCBP SEC22A SECTM1 SELENOM SELL SELP SEMA3C SEMA6A SEMA6B SEMG1 SEPHS1 SERPINA10 SERPINA3 SERPINB1 SERPINB13 SERPINB4 SERPINB8 SERPINE2 SERPINF2 SERPING1 SET SF1 SF3B4 SFRP1 SFTPB SFTPD SGK3 SGTA SGTB SH2D3C SH3BGRL2 SH3BGRL3 SH3BP2 SH3GL2 SH3GL3 SHANK3 SHC1 SHH SHMT1 SHMT2 SIAE SIGLEC11 SIGLEC12 SIRPB1 SIRT2 SKIL SKP1 SLAMF1 SLC14A1 SLC30A5 SLC5A8 SLC6A14 SLITRK3 SLPI SMAD1 SMAD2 SMAD3 SMAD4 SMAP1 SMIM9 SMOC1 SMOC2 SMPDL3A SNAP29 SNRPF SNRPG SNTA1 SNTB1 SNUPN SNX17 SNX4 SNX5 SOCS3 SOD2 SOX2 SPARC SPARCL1 SPART SPG21 SPHK1 SPINK14 SPINK4 SPINK7 SPOCK1 SPOCK2 SPON1 SPON2 SPSB1 SRA1 SRC SRGN SRI SRL SRSF7 SRXN1 SSU72 ST13 ST3GAL6 ST6GALNAC5 ST6GALNAC6 ST8SIA6 STAMBP STAMBPL1 STAT1 STAT3 STAT6 STAU1 STC1 STIM1 STIP1 STOML1 STUB1 STX12 STX2 STX4 STX7 STX8 STXBP6 SUDS3 SUFU SUGT1 SULF2 SULT1A3 SUMF2 SUMO3 SUN5 SURF1 SVEP1 SYF2 SYNE2 SYT11 SYT4 SYTL4 TACO1 TAF15 TAGLN TAGLN2 TANK TAPBP TARBP2 TARS1 TAX1BP3 TBCB TBCE TBL2 TBP TBPL1 TCEA1 TCF4 TCN1 TESC TFAM TFF2 TFF3 TFPI TFRC TGFB1 TGFBR3 TGM2 THBS1 THBS3 THG1L THRA THTPA TIAL1 TIMM8A TIMP2 TIMP3 TIMP4 TINAGL1 TIRAP TKT TLN2 TMED10 TMEFF1 TMEM106A TMEM119 TMEM132B TMEM132D TMEM38B TMEM59L TMEM87B TMOD1 TMOD2 TMOD3 TNFAIP8 TNFRSF11B TNFRSF13C TNFRSF17 TNFRSF19 TNFRSF1A TNFRSF1B TNFRSF4 TNFSF11 TNFSF12 TNFSF14 TNFSF15 TNNI2 TNNI3 TNNT2 TNXB TOLLIP TOM1L1 TOR1AIP1 TOR1AIP2 TOR4A TP53 TPI1 TPK1 TPM4 TPMT TPRKB TPSAB1 TPSB2 TPST1 TPST2 TPT1 TRA2B TRABD TRABD2A TRAT1 TRDMT1 TREM1 TREM2 TREML1 TREML2 TRIL TRIM3 TRIP10 TSG101 TSLP TSSC4 TST TSTD1 TTC1 TTC9B TTL TUFT1 TWF1 TXLNA TXNDC12 TXNL4B TXNRD1 TYK2 TYMP UBASH3B UBB UBE2D2 UBE2D3 UBE2E1 UBE2F UBE2I UBE2K UBE2L3 UBE2N UBE2S UBE2V1 UBE2V2 UBE3A UBL4A UBQLN2 UBQLN4 UBXN2B UBXN4 UCHL1 UCHL5 UFC1 UFD1 UFM1 UGT1A1 UGT2A1 ULBP1 UMOD UNC45A UNC5B UNC5C UNC5D USO1 USP25 USP8 UXS1 VAMP3 VAPA VARS1 VASP VAV1 VAV3 VEGFD VIT VOPP1 VPS26A VPS29 VPS4A VSIR VTA1 VTI1A VTI1B VWA2 VWC2 WFDC1 WFDC13 WFDC2 WFDC3 WSCD2 WWOX WWP1 XPNPEP1 XRCC4 XXYLT1 YBX1 YEATS4 YWHAB YWHAG YWHAH YWHAQ YWHAZ ZFAND1 ZFYVE27 ZNRF3 ZP4 ZPBP ZYX
